Paper: PMC5676990 (part 1 of 2)
Source: Rummagene, which extracts columns of genes from supplementary tables. Genes are given as human symbols even where the study used another organism, and not in the table's order.

Column: 41598_2017_15145_MOESM2_ESM.xlsx-Supp_Tbl_1-Supplementary_Table_1_NanoString_codeset_design_information; 41598_2017_15145_MOESM3_ESM.xlsx-Supp_Tbl_2-Supplementary_Table_2_NanoString_codeset_isoform_coverage_for_individual_NHP_species
Caption: RNA samples. Thus, we developed an nCounter codeset targeting 769 genes (Supplemental Data Table **S1**)  Supplemental Data Table 1
Genes (762): CCR8 MAPK14 MAP2K1 ICAM2 IRF4 MMP8 LEF1 TOLLIP IL19 MRFAP1 CXCL6 JUN EEF1A1 CLEC7A LRIF1 PRDM1 HSPA1B CCR2 BORCS8 HLA-A TLR4 NCF4 HMGB2 B2M CRADD S100A8 IKZF2 CXCR1 JAK1 MAP3K5 CHIT1 LCP2 AKT3 PSMB10 CRP IL6 TP53 MARCO TLR9 PRG2 CD1D MAFK CR1 CCL18 CD1A CXCR4 SMAD7 PPIB PTGER1 MAPK1 HDAC4 TNFSF14 PLAUR KLRG2 CXCL2 ITGA2B LILRA3 FPGS SELE CXCL12 GBP1 BCL2L1 RELB SEPTIN4 TPT1 CXCL1 CSF2 AREG LY6E TNFSF15 CTLA4 MASP1 PPP1R12B IL23R KLRD1 HLA-DQB1 LAIR2 SLC39A8 VNN2 CD70 GPR183 GFI1 NT5E CD96 MAP3K1 CSF2RB CCL2 MMP3 SRC IL1R2 SOCS3 CD27 SLAMF1 RIPK1 LTBR OXER1 LIMK1 TLR7 CYSLTR1 LCN2 FN1 IRAK1 ENPP4 FKBP5 IL12B IL10RA THBD CTSG IFNG CD9 ITGAX PLCB1 CD81 IGF2R LITAF CD79B FLT3LG CD276 MAP4K2 CUL9 C1R TAP2 STAT5B RIPK2 PDGFA IL7 BID ITGB1 IL17A HSD11B1 DPP4 TARP CCL5 STAT1 C4BPA CD34 DDIT3 IKBKE IL18R1 IL2RA IRAK2 KIR3DL1 TRAF3 IL22RA2 MEF2A CD274 PMCH THY1 CTSS LTB4R2 CD36 DEFA1 ABCB1 IL18 ATF2 CD55 AHR SMAD3 CYBB ACTB IRF3 CD160 EGR1 MRC1 IRF8 PTGS1 GNB1 IFIH1 BCL10 CD163 KLRK1 CCR6 KLRC3 ENTPD1 IFNA2 MEF2C ITLN1 PLK3 SOCS1 TNFRSF17 PSMB8 HSPB1 CXCR3 PTPN22 EBI3 C3AR1 CFP ELP1 SMAD5 IRF7 CD86 ATM NFKBIA DNAJA1 SELPLG PLAU CX3CR1 CTNNB1 CXCL5 MAPK3 IRAK4 CD59 FCGR1A IL3 ROCK2 ALOX15 ATG7 CEBPB FCGR2B NOTCH2 RAG1 TGFBR1 DDX3X DEFB1 NFE2L2 PPBP C8B EOMES POU2F2 IL1RAP FYN XCR1 XBP1 BAX NOS2 CEACAM1 TGFB1 PRF1 MAP3K7 CXCL11 TNFSF8 IFITM1 ATF3 CD5 KCNE1 CD28 IFIT2 TGFBI NFATC4 IL23A CD7 REPS1 IL11RA APP CASP10 NEFL PAX5 TNFRSF1B NOD1 ARL1 SYT17 CXCL8 CD247 KIR3DL2 IFI44L ACSL1 TRAF4 DAXX LILRA6 CD44 VCAN CSF3R CFI PSMB5 TLR8 TNFSF11 KLRC2 TIGIT FCGR3A CHUK IFI44 MYC PTAFR ITGA5 CCR1 GNLY CASP1 TLR1 CLEC4A FAS RIGI DECR1 MCL1 GZMB IL20 FOXJ1 MAP3K9 ITGA4 TAL1 TGFB2 MAX IRGM TNFRSF9 EWSR1 CCL16 CEACAM8 IL12RB2 NOD2 TREM2 IL15 CLEC6A CD3G TFRC ICAM4 ADA TNFRSF8 XCL1 PML HLA-DOB C5 PLA2G2E NR4A2 FCAR CIITA IL2RG IL12A CD244 STAT3 IL5 IFI27 RSAD2 NLRP3 TRAF6 C1QA RHOA IL10 PTGER3 CCR3 HERC5 CCDC117 IL2RB LTF LILRB1 CEACAM6 PLAAT4 LILRB5 PTPN6 PLA2G2A CCL17 FADD PDCD1 TRAP1 CLU TWIST2 SLAMF6 SYK MAP2K6 IFNB1 NFATC1 C1QBP CFB CCL23 XAF1 LILRB3 IL16 SMAD2 TNFRSF13B LAMP3 TLR5 MAPKAPK5 CXCL3 PECAM1 IFNL2 IL4R TPSAB1 GTF3C1 MSR1 S1PR1 MAF CR2 TAGAP TCF4 IKBKB CD48 SKI TRAF5 MBP AGER IKZF3 APOE PTEN IL1B ATG10 CD40 ALOX5 GZMH KIR3DL3 CDC42 CXCR6 IDO1 IL12RB1 FOSB IL10RB STAT4 BCL3 SIGLEC1 C3 TNFAIP6 PTK2 BCL6 LAG3 IFI16 CSF3 NOX1 TAPBP IL4 HIF1A EDNRB MAP4K4 CMKLR1 MUC1 TCF7 NCR1 TNFSF12 LTB BCL2L11 MYD88 CD38 LTK DHX58 FCER1A PTGER2 IFNL3 MS4A2 CCL4 CSF1R PTPN2 IL27 IFNGR1 SLAMF7 IL22 CD58 OAS2 CD24 CD46 IL17RA PSMD7 SIGIRR CD2 BCAP31 DUSP4 CREB1 C7 DEFB4A LILRA1 IFIT3 CFD C9 C4A IL17B CCL13 RAG2 LILRA2 IFNL1 CXCR2 GP1BB FEZ1 IFIT5 NFKB1 SLC2A1 CFL1 HSPA1L BATF KCNJ2 FXYD2 NUP107 ITGAE MYL2 CXCL9 SMPD3 TRAF2 TBK1 MX1 IL18RAP BCL2 STAT5A KLRC1 KLRF1 STAT6 CXCL13 IL26 OAS3 OAS1 BLK OASL C1QB FCGRT PIK3C2G CASP8 CD19 MS4A1 TYMP TRAF1 CX3CL1 IL1A STING1 GNAQ IL2 TSLP IL21 LGALS3 HP S100A9 AICDA ZAP70 TIRAP HLA-DPB1 SERPING1 ICAM1 CD68 BTLA HLA-DPA1 CCL26 SH2D1A CISH HLA-DMB MAFG POLR1G TNFRSF11A NFATC2 RAPGEF2 GZMK ITGA6 CCL3 KIT PYCARD BIRC2 CD74 CCR10 IL33R PDCD2 CDH5 ZBTB16 GAPDH JAK2 TBX21 PTGFR PLA2G6 FPR2 MASP2 TGFB3 CCRL2 MALT1 BATF3 KLRB1 IL17F MME NFIL3 CD83 HLA-DRA MAP4K1 HLA-DQA1 IL6R PRKCA SPP1 STAT2 ATG5 C6 PSMB7 CCL22 IRF5 CD3D DOCK9 LTA CSF1 IRAK3 CD53 HSPB2 HLA-C PSMB9 PIGR CCL20 AIRE SIT1 CD99 TNFAIP3 BTK CD82 TNFRSF13C TNK2 PLA2G4A NFKB2 TNFRSF4 TYK2 FOXP3 PTGDR2 CD1B MAPK11 IL36R CYSLTR2 SHC1 CMA1 IL7R C2 CD22 ITLN2 CCR7 CCL19 LILRA5 IL21R ATG12 GZMA PRKCB CLEC4E CCR4 RAC1 CCL7 TGFBR2 NCAM1 HSH2D TRADD CD164 RORC FUT5 CD209 IL1RN TNFSF13B RAF1 TAP1 C1S IL9 PPARG TNFRSF14 PDCD1LG2 TNF MAP2K4 IFNAR2 MKNK1 DYSF BLNK TNFSF10 CFH CCL8 ITGAL IL11 FASLG PSMC2 LY96 ELK1 NFATC3 F13A1 TNFSF4 SAMD4A GATA3 NR3C1 THBS1 IL1R1 PDGFRB RTP4 PTX3 VTN CD3E CD80 CTSC ICAM3 HLA-DRB1 HLA-B MAPKAPK2 CD1E IKBKG RELA CASP2 MAFF CAMP SELL KIR3DS1 CD79A TICAM1 VCAM1 USP9Y NCOR2 MR1 ICOS IL5RA IL13 GZMM CCL1 ALOX12 FCGR2A B3GAT1 GNAS GRB2 CD8B CXCL10 ATG16L1 LILRB2 HMGN1 CCR5 FOS ITGAM KLRG1 LTB4R FLT1 TLR3 CCL21 LILRB4 BST2 IFI35 GNGT1 CD6 ISG15 CCL11 HMGB1 CCL15 IKZF1 TYROBP C8A UBE2L3 MEF2D IL13RA1 MBL2 PTGER4 CD40LG HAMP FCER1G CENPF TBXA2R MX2 ANP32B LILRA4 C4B KLRF2 BIRC3 JAK3 KNG1 ARFGAP2 KEAP1 ICOSLG MAPK8 MIF LCK MPPED1 IFI6 PDGFB CD4 ILF3 CARD9 CASP3 CCL24 IRF1 IFIT1 CLEC5A DEFB103A PTGIR CEBPE CD8A LAIR1 CD14 C8G PTGS2 RPS6KA5 TLR2 RRAD TLR6 ARHGDIB KIR2DL4 ICAM5 IFNAR1 NFKBIZ IL6ST ITGB2 HLA-DMA

Column: 41598_2017_15145_MOESM2_ESM.xlsx-Supp_Tbl_1-Unnamed_1
Caption: RNA samples. Thus, we developed an nCounter codeset targeting 769 genes (Supplemental Data Table **S1**)  Supplemental Data Table 1
Genes (654): ENTPD1 BATF ATM BCL10 FLT3LG RIGI IL33R IFNAR2 NOTCH2 TNFRSF8 IL16 ITGA4 PTGS1 SERPING1 TREM2 IL10RA OAS3 IFIT5 FOXJ1 CEACAM6 MS4A2 IRGM ATG5 IL18 CHIT1 ALOX12 FPR2 PDGFA IL23A STAT6 MRFAP1 LGALS3 STAT2 ALOX5 CCR6 MALT1 THBD CASP2 PDGFB IRAK3 IL23R SYK CSF1R HSPB1 CCR1 ALOX15 TAPBP KLRF1 CLEC4A B2M LTK STAT1 IFNGR1 ITLN1 C5 TRAF6 KLRC1 NFKB2 CD1A IFNL2 NR3C1 TGFB1 TYMP IFIH1 CASP1 CD3D C3AR1 MAPK3 GZMH BCL2 OAS1 ICAM3 MAP3K9 TCF4 CD276 ITLN2 BAX AGER AIRE MSR1 S1PR1 MAP2K4 FLT1 IL12A ILF3 IKBKG GBP1 CD274 CD79A IL12RB2 MAPKAPK5 FOS TLR2 CXCR3 F13A1 PMCH CD164 TNFAIP3 IL7R ACTB NR4A2 CSF1 DYSF CD46 GZMA CEBPB CXCR6 SLC39A8 FCGR2B TGFBR2 IL17B POLR1G C1QA CD86 RPS6KA5 CD82 C2 LCN2 CD79B UBE2L3 BTK HMGB1 RSAD2 KIT IRF3 PLA2G2E CCL13 TBX21 TLR5 PTGIR KLRC2 ATF3 TNFRSF9 CISH MAPKAPK2 APP S100A9 TLR8 NFKB1 XCR1 CCL19 LY96 TWIST2 TNFSF10 STAT5A CARD9 PTAFR EEF1A1 ATG16L1 PLAU CD38 TLR4 RORC SH2D1A MAP3K1 STAT3 CSF3R MAPK11 PPBP ACKR2 CD55 PLA2G4A NFATC3 FYN IL2RG SMAD5 IFNA1 IL20 MMP3 DNAJA1 C7 LILRA4 FCGR2A CCL24 CD68 RAG2 CD244 LILRB5 GNB1 DEFB103A EGR1 TBK1 ARFGAP2 MAPK8 CCR10 TIGIT TIRAP ITGAX AICDA BATF3 JCHAIN MAP2K6 GNAQ KLRD1 TNF CLU NFIL3 TLR1 PDCD2 KCNJ2 CRADD ITGA5 TCF7 IL2RA IL13 CX3CL1 CCR5 NCAM1 IL10 SIGLEC1 PSMB10 SMPD3 HSPA1B PPIB CCL4 CD160 IKZF2 TNK2 CCL7 MYC AHR KIR3DL1 IKZF1 CCL20 IL5RA PSMB9 OXER1 MAP3K7 FCER1G CD53 TFRC PTPN22 IFIT3 CEBPE PTK2 CHUK LTB PSMD7 BIRC2 CYBB LCP2 MAFF CD80 HLA-DMB PPP1R12B MARCO BLK MASP2 SKI NOX1 MX2 IL21R ITGA6 CCL8 DUSP4 CMKLR1 RRAD SRC PAX5 IFIT2 IRAK4 IL1A IRF5 TSLP PDCD1LG2 MKNK1 TGFBR1 CCL2 BCL2L1 DECR1 CLEC4E IL11RA IL17A TNFRSF14 CD3G JUN RTP4 IL4 GZMB IRF7 IFNA2 MAFK RAG1 XCL1 CD74 TNFSF11 CXCL10 C6 BCL6 IL1B IRF1 KLRF2 CYSLTR2 VTN CDH5 CSF2RB MME MAP2K1 CFL1 LCK CD247 HSPB2 CCR2 CD1D PLA2G2A FXYD2 IFI16 DHX58 MEF2C FN1 CD40 IFNL3 HLA-DPA1 CD6 CCL21 MX1 TYK2 STAT5B DAXX CD19 PIK3C2G IL4R IFNB1 CENPF TPT1 MIF TLR3 GNGT1 TRADD IL22 IL26 ISG15 HSPA1L ROCK2 TAGAP IL3 IL18R1 ITGAE CD22 DDIT3 FCGRT CXCL5 SOCS3 C4BPA NT5E IL7 IFI44L ELK1 CD1B CXCL6 KLRG1 EWSR1 ITGB1 IGF2R LITAF CCR8 C9 KLRK1 TNFRSF17 MEF2D TNFRSF11A LTB4R2 IL1RAP CEACAM1 FUT5 AREG IFI35 THY1 ANP32B IKZF3 MAP3K5 STING1 LAG3 BCL3 MMP8 OAS2 MAP4K4 PTGDR2 TPSAB1 HDAC4 SELL TNFRSF1B LTA SAMD4A GFI1 FCAR IFIT1B NLRP3 IL36R TARP CCL17 CTSC CXCL9 IL5 LILRB2 DPP4 CYSLTR1 JAK2 JAK1 PDCD1 ADA SLC2A1 EOMES PSMB8 ITGAL CD48 CD59 CCL22 NFATC4 CXCL1 MAP4K2 C4A OASL PIGR ICAM1 IKBKE NCOR2 CD209 FKBP5 CD83 CD70 CAMP PRG2 CD163 CD3E KNG1 CXCR1 FAS AKT3 PSMB7 PTGER3 FASLG BCAP31 TNFRSF4 VCAM1 XAF1 IL15 CCDC117 SELE CTSG IRAK1 TNFSF15 TICAM1 TGFBI C8A TNFSF13B PRKCA ARL1 LIMK1 RIPK2 CD36 PRDM1 CD4 TGFB3 ACKR4 CTLA4 IFI44 PLCB1 CFP MS4A1 KIR3DL3 TRAF5 CCL5 KCNE1 PTGER1 SELPLG GTF3C1 PTPN6 MYL2 CD28 LTF PLK3 GNLY NOS2 NOD2 CD14 SOCS1 NFKBIZ IL10RB ENPP4 IL1RN PPARG TOLLIP TLR7 FCER1A CD5 CXCL8 CD1E IL1R2 CSF3 IL6 PTGS2 NFE2L2 HP NCR1 IL21 LILRA2 GNAS APOE IL17F TAP1 SYT17 TNFRSF13B MAP4K1 TLR6 LILRA5 FCGR1A TNFAIP6 LTB4R ACSL1 CXCR4 MBL2 CCR4 TNFSF8 SIT1 IL2 IL12B CCL1 CMA1 TRAF3 CCL3 CASP8 CTNNB1 BTLA PTGFR CASP3 PRKCB PRF1 TAL1 LAIR1 TYROBP IL1R1 SEPTIN4 PYCARD ZBTB16 CCR3 GZMK MAPK1 GATA3 BST2 IL2RB IL12RB1 TNFSF14 NFATC2 B3GAT1 FOSB HAMP CXCL2 REPS1 MBP RAPGEF2 S100A8 MAF FEZ1 EDNRB ICOS THBS1 TRAF1 C4B PECAM1 STAT4 C1QB IFNG C8B CASP10 ELP1 CXCL3 IRF8 CTSS FPGS CXCL11 IFI27 SPP1 SPATS2L CD8B IL18RAP PTX3 NOD1 RELB MEF2A CRP RAF1 SHC1 MAFG CD2 TP53 TBXA2R BORCS8 CXCR2 NCF4 PLA2G6 IRAK2 C3 SMAD7 CX3CR1 CFB CEACAM8 CR1 BIRC3 TNFSF4 HSH2D ATG7 GPR183 TLR9 CSF2 CXCL12 IL6R CLEC7A KLRG2 TRAF4 CCL18 CIITA LAMP3 CCL11 ITGA2B LILRB3 CD40LG CD96 GP1BB DOCK9 IFNAR1 DEFB1 ZAP70 IDO1 CD81 PTGER2 C1S PSMB5 TAP2 CXCL13 MYD88 SLAMF6 CLEC5A CCL23 CLEC6A ARHGDIB CD58 LAIR2 LTBR CCR7 IKBKB PML SMAD3 HMGN1 IRF4 TNFSF12 ABCB1 NFATC1 FOXP3 GAPDH ICAM2 CREB1 BLNK CD27

Column: 41598_2017_15145_MOESM5_ESM.xlsx-6_DPI_up-Unnamed_0
Caption: Table S1, primarily those involved in host immunology, inflammatory processes, and oncology (Supplemental Figure **S4**)  Supplemental Data Table 4
Genes (1398): TSPAN17 SYT17 CHMP5 TMEM150C SH3BGRL NKAIN2 ROCK2 CADPS2 LRRC7 ZNF80 PLA2G4F IL1RAP GPR78 FHOD3 KCNN1 CELSR3 TMEM212 NPSR1 GCNT1 APOL4 TOR1B FCGR2B C8B NPFFR2 SLC16A12 ADAMTS20 AIM2 ACER1 EPHA3 ACMSD APOB ATOH8 FBLN1 EMP2 RIN2 MDGA1 ITPK1 SFRP2 VSIG4 BNC2 LUZP2 MOB3C HEBP1 ELN ELMOD1 TCF7L1 KLK2 EDIL3 TRABD2B GRK1 ACVRL1 VENTX HSPA6 SULT2B1 MNDA ADAMTSL3 CLEC2B MEGF6 SIRPB1 ADM BST2 PTPRK C4B PADI6 AGXT LRRIQ1 MYO3B LRP3 PSTPIP2 PTGFR DMBX1 PLEKHN1 RIPOR3 TWIST2 WFDC1 IGDCC4 CALHM6 CLMN SCIN NFIB TRIM25 SLC11A1 RBP1 DOK7 TRAFD1 ASIC2 RSAD2 BCAM NTF3 TMEM37 CELA3B FAS PNPLA5 ENOX1 KASH5 SLC30A3 CPAMD8 HCN1 IL6 GAD2 NLRP13 GSG1L TLR7 LTBR RHBDF2 FPR2 HSH2D TRAM2 DMRT1 GRM4 TRIQK MUC16 CCR2 FNDC1 FAM20A IFI27 UNC93A TMPRSS2 HIPK4 LACTBL1 IFT81 PRUNE2 PCDHAC2 PARD3 ANKFY1 KCNH7 WWTR1 MID1 SNTG1 KCNK5 ATP8B4 ANO4 SORCS3 SLCO4C1 TRIM72 FCGR2A TYRO3 TSKS UROC1 WDFY3 TBC1D16 CAPN13 DMBT1 GNS KCTD12 GPR4 USH2A EIF2AK2 GRID1 HOGA1 FBXO39 LHFPL3 CAPS2 CACNA1H GRIP1 CHSY1 CDCP1 UTS2R APOL2 COL16A1 CSGALNACT1 CLCN5 SGMS2 MROH5 GALNT14 GCH1 CEP126 SCN2B SLC47A2 UNC80 CUX2 ENPP6 CHL1 TOGARAM2 CRHR1 CORO2A SAMD4A CCDC33 CNTNAP5 USP18 TRPV3 GRIN2D DOCK4 A1CF GFPT2 ITPRID2 GHRHR GLB1L3 CEP170B ST8SIA4 MTARC1 PDE11A SBSPON TNFRSF10A FCGR1A MAMSTR OPCML PAX2 FAM3D TMEM179 SPRY3 CKAP4 ACSM4 SOD2 NWD1 PTGER1 IRF7 UNC93B1 ANGPTL6 SORCS2 GNAT1 PSD2 FGFR3 PKHD1 CREB5 TAT ALDH3B1 S100A8 DNASE2B SLC22A31 LGALS9 ACOD1 GTF2IRD1 STING1 GRIN2A BMP7 PLAAT4 ZSWIM4 ALOX5 TLR4 FAM216B IL1RAPL1 BATF CSMD2 CYGB GALNT18 BMP6 CFAP52 EXOC3L1 GBA3 CDR2L TEX11 PPP1R3B ZYX FZD6 SHROOM4 PMP22 TOM1 TRIM22 XCL1 NCF2 CDH22 NOTUM CCR1 CDX1 LRRC23 KCNJ3 B3GAT1 BCL6 CHST8 NTF4 PIK3AP1 GALNT17 ADGRV1 ECM1 CSF3R TRANK1 FOXH1 PVALB TNFRSF1A MLIP CHAT NR1H3 PTGIR NAT16 TTLL8 PTPRD GBP2 LRRC9 PTPRO TPO BPIFB3 RTP4 MKX TMEM53 DDC UBQLNL CSRP3 PRSS55 MORN1 KRT80 SEMA6D TRIM6 OSBPL6 AMPH RSPH10B2 GAS6 SAMD9 DAAM2 GPR39 RELN IRF9 MEFV SLC25A47 APOL1 SMTNL2 AANAT F7 ERICH6B AP3B2 SIRPB2 TMEM178A PTGER2 DTX3L PARP15 SATB2 COL24A1 MARCHF1 SLC2A5 ADGRB1 OTOP3 MUC6 SLC6A6 NELL1 EPDR1 AFAP1L1 TINAG IFIT5 CD163 CPNE5 SLC6A2 CLCNKB AADACL4 PLA2G5 BCAR1 PLCH2 SERPINA1 PLA2G4D LIN7A SLC22A2 SLC1A7 CMTR1 AP5B1 ADAP2 DOCK6 RIMS1 PCDH11X LAD1 KCNIP1 CCDC13 SDSL BMPER TERT AGTRAP HPN SELL PALM3 ENPEP CGAS FER1L6 SLC1A3 CACNA1D LILRB3 ADGRA2 FPR3 XAF1 SERPINF2 ENPP2 PADI1 SPTLC2 SSH3 PLEKHG6 SYNPO LRATD2 TMEM170B ADGRL3 SYNGR1 FIGN DPEP1 AIF1L SGSH ALOX12B IRAK3 PSME2 ATP13A1 RPL3L CACNG3 DYSF IFI35 VEPH1 DACT3 ASPG ZNFX1 CARD6 SLC6A19 LHFPL4 MROH9 MYH14 SPIRE2 TEAD3 TMX1 CNTFR NCKAP1 GPC6 GLI2 CACNA1I RAB39A CSF1 TTC29 KIAA0513 CALN1 SUN5 PRKCG IL6R ANO1 GTPBP2 FGFR2 RAB25 ZCCHC2 PDE1A PLXNB1 SHISA9 KAZN ALS2CL NINL PRG4 NCAN TNC PARP14 SEMA4G MXD1 ETV7 HCAR3 ATP11A CTNND2 SLC4A3 NFIL3 ALPK1 LYPD6 VWDE BRINP3 ATP6V1A TLE6 ADAM32 SIGLEC1 BRINP2 CTRB2 RAB44 PLA2G4C CITED2 SMTNL1 SLC9A3 EFHC2 GPATCH11 SLC7A11 EPHA8 FMN1 APOL6 SUCNR1 PTGDR C3AR1 MAGI2 PPP1R1C ARFGEF3 ACP3 GIMAP4 P2RY6 CD274 RALB PLAC8 ADGRA1 SLIT3 GRB14 NBEAL2 CABP5 CPS1 CNGB3 LIFR MYH6 STX11 TLR5 GATA4 FCER1G CHRNA4 SIGLEC14 UPP2 NID1 CNTNAP4 SAMSN1 ZNF267 APOA2 ZAN RIPK3 KIF1A CLIC6 SHROOM2 MX1 FMO1 RASIP1 ADGRD2 IRX4 LDLRAD2 TREM2 CSTA TRIM21 ADAMTS12 ZBP1 CSPG4 FGF1 PLA1A ADCY8 SNX24 SLC27A6 DNAH2 WNK2 ICAM5 CD68 GRID2 RIPK2 MAB21L3 FRMPD2 GPC4 GRM1 NKAIN4 SPATS2L LAMA1 GJA1 PHF21B AQP9 LRP1B NXPH2 PROK2 IL18RAP FTCD NCS1 ESPNL FAM13C PTPRT APOBEC3H COL26A1 SOHLH2 ATP13A4 CACNA2D1 HGF CACNA1E RHPN1 CC2D2A RFK SCAND3 SGCA HOXD3 OAS2 RUFY4 SHANK1 AIFM3 LILRA5 GLP1R SLFN12 FAM171B CES5A GABRD KIF19 TIFA PRDM16 BEGAIN FAM163B KCNJ12 GSDMC SLC8A2 SLAMF8 FIBCD1 ARMC3 TAP1 TMEM150B TMEM132D SAMD9L RNF24 SLC7A14 MLC1 ADPRHL1 ATP2C2 NLRP3 NHSL1 DNAH17 PTH1R RAB20 KLLN MYOF LAMB4 OASL PKP3 MKNK1 ADAMTS9 HNF4A SNX18 ADGRG4 MSI1 AQP10 RAB15 FSTL5 COL19A1 ANKRD24 SLC7A2 MARCKS KCNQ4 APOBEC3B WNT7A TBXAS1 POU2F3 BAIAP2L1 COL13A1 ALOXE3 ADPRH CIMAP1B LINGO1 RNF213 CDH23 ARHGAP23 LRFN1 DAGLA CCL22 LIN28B IL15 ADAM28 SBNO2 SLC22A1 SERPINB7 GRM7 PLXNA4 TEAD1 TREX1 KMT5C MAPK15 SLC6A11 DCC TNNT2 LSM2 GRM8 PLD1 THPO CHST9 NALCN ISOC2 VCPIP1 CHIT1 UBE2L6 STARD8 ADAMTS2 KCNK7 MYO7A IFI44L PLA2G4A PADI3 FKBP6 CLEC7A VPS9D1 PODN PTPN5 CREB3L1 SIM1 PIEZO2 LGALS3BP FA2H FGF11 CDH10 NOS2 CIBAR2 FMNL2 MPEG1 FOXN4 HES4 COL4A2 CLEC4D FREM2 DCDC1 IQSEC3 CEACAM16 PARP11 RRP12 RNF144B OPN5 MYRFL IFNL1 SULF1 NEURL3 CPZ DAPK1 XPNPEP2 MPZL1 RNASE6 ADGRE1 NLGN4X RNASEL TRHDE SLC5A1 HYDIN HAL GATA5 CRISPLD2 TUBA3C WNT9B RSPO1 MSR1 FBXL7 TRPV4 MOCOS EPHB3 SECTM1 PPARG CRHR2 MAST1 PLEK GPR84 NTRK2 SCN11A CATSPERT BATF2 ESRRB FSHR STOX2 TBC1D8 ZBTB7B SLC17A2 IL1RAPL2 ISM2 EPSTI1 EPS8 RNF13 PLCE1 COL6A6 PEBP4 SYCE3 ISG20 CYTH4 ICAM1 ZBED3 CASP5 PDE10A PCSK9 ME1 RSPH14 FAIM2 RHCG HK2 LRRC4B TACC2 PYGL HMCN2 RAB36 ASB4 DPP10 SCD5 NRXN2 CLEC1A ATP10B PCDH15 TFEC AK4 FLNC ARHGAP18 TICAM2 TMEM59L MAOA OXER1 CCL8 HELZ2 SLC22A15 ESPL1 DCST2 GM2A ANXA10 LRRC4C TRPC4 SAMHD1 SPSB4 PLXDC1 R3HDML CCNJL RHBG CASP4 HLX TBC1D24 ATP9A BPI BEST2 SYCP1 GAL3ST1 EBF3 HS3ST2 CD200R1L ERBB2 ZBTB7C COL25A1 OGFR TM4SF19 CCDC40 P2RY2 HERC6 VSTM2L LY6G6C IFIH1 A4GALT ASTN1 SHISA6 FOXA3 FAT3 CPEB3 TRIB1 SLFN13 JAK2 ASIC3 GRID2IP CCL7 CACNG4 C1RL PI4K2B CCR5 LRRN2 SRGAP2 CDH4 CALCR RHOD CLRN1 EPHX2 ADGRG7 IGSF11 TNNI3K ASB18 TECRL OTOF RAB31 P2RX6 GPC1 DNER KCNQ2 RBM47 SLC13A1 KCNJ15 LRRC8E ITPRID1 ADGRA3 GADL1 GCGR DBF4B SLC22A4 LPCAT2 CHRNA1 IGF2R LPIN3 SLC26A11 SHTN1 KCNK2 MX2 CAV2 MARK1 SHANK2 LIG4 SPEG TLR3 SLC35F1 PPARGC1A GPR141 KCNJ6 SRCIN1 UNC5C TLR1 SPATA17 MERTK ZNF467 FCAR CEBPB CDH18 MICALL2 TLR8 LGALS4 NRXN1 CDHR5 PDE4C CERS3 CEACAM19 TMPRSS11D TRDN CNPY1 ETV6 STAT2 GBP6 LCN6 PARVA ABHD12B ADAMTSL4 TAP2 SLC7A10 NOTCH3 ESRRG TSPAN16 ARHGEF10L ARHGAP31 CACNG7 CD163L1 SHISAL1 HPCA SDC1 PML SEMA5A CNTN6 TLR6 HTR2C BRINP1 PLBD1 ESPN THBS2 CNTN4 FRMD1 UNC5A FGR SNTA1 DCDC2C ZBTB47 PLEKHO2 PLEKHG4B DACH2 ATP2B3 TICAM1 FBXO6 NHERF2 PHF21A MSRA LAMC3 EPHB2 SACK1B MYMK DHX58 ADAM33 TH KIRREL2 SCNN1B HSPG2 CC2D2B NMNAT2 TMEM200A HELB POU6F2 QPCT B3GALT1 ICA1 CPT1C CLEC4A TTLL6 TEC BCL3 TNNT1 MYT1L CACNA1S S100A9 SYT12 NPR1 IQCJ ST6GAL2 DMXL2 IFIT3 CYRIA SHE TPRG1 C3 ADCY1 FUT7 TRPM5 DDX60L TYMP SPOCD1 BAHCC1 SNTG2 SLC49A3 AGBL1 CD55 IDO1 CHD5 MMP17 SPMAP2 CNTN1 GALNTL6 PRR16 TNFSF13B GNAQ OSGIN1 SLC38A3 JPH4 SCN5A TLR2 GRIK2 ACSL1 SLC2A3 SRC WDR72 HCK VWA5B1 TUT7 SPATA20 ALOX5AP CAP2 GDF15 EPHA6 ERO1A CALHM3 GABBR2 MYH7B ADAMTSL1 KCTD8 C5AR2 GHSR DPYS IL15RA GPRC5D TSPAN11 PITX1 SLFN5 ADGRD1 CDCP2 NLRC5 NGEF RBBP8NL UPP1 CDH12 TMEM51 CACNG2 TJP1 MAPK4 CXCR1 FREM1 PAPPA GCA RALYL KIRREL3 HRH2 SPATA16 DHRS9 TGM6 FAP ASB13 ITGA11 TMEM119 PATL1 KCNT1 CNIH3 EPHB1 SLC8A3 INHBB KCTD14 ITGB4 INSC SYT1 KRT82 SCIMP SP100 SFTPB CDH13 ALDH3A2 F3 FLT4 LMTK2 MYO7B IRF5 ROS1 SSUH2 TDRD7 IFNGR2 GNAO1 IL27 MGST1 NXPH1 GK CREB3L3 NOS1 CDH16 CNTN5 SLIT1 HTRA3 NECTIN2 MLKL KCNMB3 IRF2 HPSE2 ANXA3 GLRA3 KSR2 RSPH3 IL31RA FNDC3B PGLYRP4 ACTL8 AGRN WDR49 ACO1 ZNF385D CIB4 RASGEF1C GDF1 ITGA7 OSMR MMP12 PKD1L2 FGF12 ETV4 RFLNA PKN3 PTPN12 PDGFRL THSD7B UGT1A9 SLC7A7 BCAN GALNT9 GNAI1 RENBP HHATL CDC42EP2 LRRC63 PFKFB4 HS6ST3 CYFIP1 PSMB9 SLC6A1 CHRDL1 FCN1 MEI4 NAPA ZDHHC14 EFHD2 ENTPD3 TEAD4 TCIRG1 MOGAT2 TLDC2 CHRDL2 SLC8A1 SLCO2B1 NTRK3 CPLX1 PRRX2 KLF5 KIAA1614 MMP25 SEZ6L PLPP4 CACNA1A CDH3 ABCC8 CATSPER1 IFIT2 ADCY2 NAALADL1 NCF4 NAIP CPA2 DSCAM AOAH NPTXR FBN3 LYZ TRIM5 S100P TBX5 RAB3B SYNPR DGAT2 PHLDB1 CXCR2 CCDC148 EXOC3L4 C1QTNF7 TRIM14 USP25 NRG3 ADGRG3 SEL1L2 RIGI ISG15 ZMAT4 AMHR2 JAKMIP3 DRAM1 RIMS4 HAPLN4 ANKRD22 BLZF1 SEPTIN12 NANOS2 IL18 IL1RN STN1 HCAR1 LMX1B P3H2 COL7A1 GRIK4 OAS1 RADIL PAX7 CA5A NR2E1 ANGPT4 TNK2 ASPRV1 SEMA3F FLVCR2 LIF CRELD2 ITPRIPL2 MGAM ANKFN1 MYOM3 ADGB ITIH3 ARHGEF11 PLIN5 RASGRP4 GRIA4 AGK SLC18B1 GLIS2 LRP2 PXN NDST4 LILRB2 SAXO4 ST3GAL4 MMP15 KCNB2 MAFB SERPING1 COL14A1 TNFSF13 GABRB3 PNPLA1 TRPM6 RAB27A CSF2RB BCO2 OAS3 TLL1 ROBO1 SASH1 KIF17 PRAMEF20 SEMA4A ELFN1 TENM2 RSPO4 CSMD3 ELAVL3 GRIA2 MECOM PPFIA3 NR5A2 COL22A1 HAPLN1 SIGLEC11 FBXL5 EGFLAM PARD3B HOXA9 PAPPA2 TMEM140 KCNT2 LIMK2 FGD4 GFOD1 INPP5J COBL TOX3 NMI FMN2 IFI44 LILRB5 GRIN1 DOCK7 SLC5A5 SEC24D CD300A GALNT13 ST18 TMEM196 TRPM2 PTK6 CASP1 LY96 TAGAP SPATC1 KIF6 ZIM2 TMEM72 KCNK3 SDC3 UNC13A C2 EHD4 LGR6 SYT8 SLC43A3 ARHGEF15 PSMB8 CTNNA2 NLGN1 DLEC1 DBH LGI3 FOLR3 LRRC38 NIBAN1 LMX1A HNF1A FSTL4 BPIFB4 SLC6A18 GPR75 CELF4 CCDC70 OLFM2 TNS4 RAB3IP MGAT5B LAMA2 FERMT1 PODNL1 SYT7 ELSPBP1 ITGA3 PODXL EPAS1 MOV10 SLC6A5 PTPRH CCRL2 HCN4 ERBB4 CPXM2 DPYD SIRT4 IL33R ERAP2 KCNJ2 TRIL LILRA2 GRHL2 TMC2 CNTN3 MYT1 DDX60 FGF3 RNF175 PDE8B SIGLEC5 WNT4 FBXO44 CAPN14 FRMPD4 NTRK1 FAM89A CMKLR1 FAM111A HSD3B7 TMEM121B KLHDC7B DRD2 DCDC2 ANHX PCP4 PDGFA BATF3 PCDH9 LRP6 MYO3A CCDC85A EN1 MISP MLXIPL NEO1 CELF5 RFPL4B MDFI DAPP1 SCNN1D MTHFS NES SMOC2 GNB4 APOBEC3A HORMAD1 ZDHHC19 SYNPO2 PLEKHA4 SCNN1A TMT1B SEMA3C CDH15 GABRB2 SCARF1 PCDH20

Column: 41598_2017_15145_MOESM5_ESM.xlsx-6_DPI_down-Unnamed_0
Caption: Table S1, primarily those involved in host immunology, inflammatory processes, and oncology (Supplemental Figure **S4**)  Supplemental Data Table 4
Genes (136): ID3 RBM38 RPS23 DSN1 ACVR2B TSPYL2 USP36 SNX16 ICOSLG AOC2 SPOCK2 PLEKHA2 ARMCX4 CELA2B NR4A3 TRAF5 MOB2 ZIK1 CTDP1 CMSS1 ACCS ADRB1 ZNF337 CLEC17A UTP4 BEX3 QSOX2 NUMBL BEX1 ZC2HC1C APBA2 PLEKHG1 EFCAB12 SOX12 CPA6 PMF1 PCDH17 CRCP ERMN RHOF SIRAL2 RGCC TMEM181 S1PR1 RGS1 ADAMTS10 CD5 NR4A2 ENDOG CNNM3 RHBDL3 RRP1B TOX2 BDH2 ZNRF3 COPRS AEBP1 NR1D2 IL2 APBB1 KLHDC8A BCL9L SNPH MEF2D THRSP ZNF469 TXNL4A DCAF4 FCRL6 SLC22A17 BGLAP RNMT NME3 CDR2 NUAK1 TIGD1 TCOF1 CHN2 SMIM43 ABCG1 MARCKSL1 MAN1C1 XPO5 RRM1 ABHD15 ISY1 TLE1 ZXDB MXI1 PTPRM UTP25 BICDL1 ZNF10 DUSP2 DEPDC7 FHL2 KIF7 ZNF331 ZNF419 LY9 LMNA MZT2B ZBTB21 FOXP4 BCL11B TNFRSF9 CD83 SPAG4 ADI1 POLH DUSP4 ZNF551 KLHL25 FCER2 NMT2 OTULINL IRS2 PEX11A MATN1 LRRC10B MYEF2 JMY ZNF395 ITM2C UAP1 NCAM1 GLS2 DUSP10 FRMPD3 MYL5 NUFIP1 CXCR5 IQCC RFTN1 CD6 TP53I13

Column: 41598_2017_15145_MOESM5_ESM.xlsx-10_DPI_down-Unnamed_0
Caption: Table S1, primarily those involved in host immunology, inflammatory processes, and oncology (Supplemental Figure **S4**)  Supplemental Data Table 4
Genes (1258): SLC75A1 ILF2 POLR3E DENND6B SNRPF LYSMD2 ACTR8 ATP2A3 NDUFB8 ZNF865 GFPT1 ZFP36L2 DDX28 STAM IRF3 SAP30BP MAP2K7 RPS12 NEURL4 ARFGEF2 FADS3 JMY FBXO25 ECD MXD4 RPS2 UPRT SLC7A6 TTC39C MYZAP ACTR1B MTX3 FCRL1 WRN KLHL15 UTP18 IMPDH2 GLOD4 NOP53 PABPC1 PBDC1 LGALS1 WBP1 LRRC41 STK25 ZDBF2 PLXND1 NLE1 TLE5 SEPHS1 PRXL2C PRKCH MIMS1 DCAF15 PSMG4 MRPL44 XYLT2 AKAP8 DDX49 APBB2 ATE1 NOC2L TADA1 ADI1 SPSB3 SORBS1 ALKBH7 URB2 HTR1F FAM184A UTP20 BLK POMGNT2 LPXN TMEM67 RHBDL3 RBM17 IRF4 CD27 PACS1 MUL1 TRMT61A SLC7A1 MTG1 SLC44A2 RAD54L2 KCTD17 BAHD1 FKRP TOB1 DPM3 ZNF367 LRRC45 ATL2 MYL5 HNRNPA0 GATC SERPINB8 TGFB1 ALG9 CIRBP PLEKHG1 SDHAF1 ENO2 ACACA NCAPD3 CASP9 SENP5 GGT7 ABL1 ZC3H12D NSDHL PITPNC1 RPL11 PFDN5 ZNF777 NSMCE4A FDFT1 BRAT1 CTU2 MMD KLHDC4 PLD3 CLDND1 RPL13 CHCHD7 MBD3 ZBED4 MARCHF9 APOO EHMT1 NR4A3 TRABD MIX23 RORA CCDC92 IBA57 CTBP1 ASB1 TSFM GRHPR ATG4B SIMC1 APPL1 NOB1 LAT LSM7 MTA1 PNOC TNFRSF13C RANBP1 TMEM101 FIGNL1 DDX20 KDM1A RASGRP1 SBF1 NLRC3 CCSER2 NDFIP1 P2RY10 ERI3 ALDH16A1 ZPR1 PNN SIRT1 COMT TRRAP LETM1 KANSL3 TOX2 ID3 RTTN PEBP1 ESYT3 KCNQ5 RBFA KLF12 APRT QRFP NCAM1 ABCB1 BCL2 INO80B ATXN10 NUBP1 NAE1 SFMBT2 TBP MTREX JARID2 FTO XAB2 FUOM NRIP1 ZNF331 EIF2B4 MRPS30 MRPS26 LTV1 FITM2 WDR6 ZNF48 RPL18A TOMM7 RPS27A NUDT8 MCM8 RPS8 SLCO5A1 KLHL26 ADAMTS6 DTD1 SLC4A2 SCML1 FOXO1 GALT TTF2 MKNK2 HIP1R NTAN1 MACO1 PPAN PLA2G4B PRPSAP2 RPL6 SSBP4 SUPV3L1 ZNF496 ZNF827 EEIG1 POM121C BACH2 RPS27 POLD1 POLR1D MRPL22 ALDH18A1 EEF1D RPUSD4 ZBTB5 MICU3 USP20 NEIL2 GUF1 ZNF703 KLHDC2 UXS1 TIE1 UFD1 THYN1 MXI1 LSM4 TMEM14B CTDSPL2 PABPC4 GEMIN4 WARS2 LUC7L2 PAOX GAMT ANKRD10 PDHA1 ABHD15 TMEM230 POLR1C ZSCAN26 ZNF18 SDHC RPL10 COMMD1 RGS1 PTRHD1 ABHD17A PGP DNAJC27 LAMB2 ILF3 FCER2 EEF1B2 NOX1 PTS TAF1D GZF1 ICOS RGCC SS18L2 KHK STOML2 NUP42 TUB MATR3 NDUFA9 PTDSS1 SIRT3 ZNF195 SF3B5 TCTN3 POU2AF1 NCOA5 TXNRD2 RCAN3 PIGU MRTO4 FCSK DYRK2 COQ10A ZNF471 LAGE3 PKD1 CDAN1 ATP5MC3 MTOR SLC39A11 TMED3 HUS1 OSBPL10 TGFBR3L AASDH PTPMT1 PELP1 SSR3 CCR6 SNRPA1 GNL3 SRRM1 CLN6 PDRG1 THAP7 ADGRG5 RNPEP RPL37A PRKCQ CA9 ARFGAP2 ARL4C ARHGEF19 ISY1 MICAL2 STMN1 CD86 DDX51 PDXK ACAP3 BAIAP3 TGFBRAP1 DDX54 ZNF92 DCAF1 GPSM1 PNPLA7 HMG20B THUMPD1 CD83 N4BP2 RHEB LIMD1 CD3D CTLA4 WDR11 EXOSC9 DUS1L TSEN54 NUBP2 HTT GRPEL2 CRCP ERRFI1 USP12 ICOSLG GRWD1 PYCR1 FOXRED1 STRBP MTBP COQ6 PEX10 PCNX2 CUTA ZFP82 FBXW4 BCL11B XYLT1 TMEM86A FARP2 ZNF460 MPRIP GOLGA3 EIF3K SSNA1 FRS3 CENPT CPSF1 CTSW TOMM40 ACCS DHX37 FYCO1 ZNF696 POLM TFB2M RUNX3 MRPL14 NUDCD3 NR4A1 LSM6 DGCR8 VARS2 RCE1 NUDT19 CCNQ GLO1 CLEC2D ZNF142 RNF126 MED22 CDR2 RRAS2 NT5C3B ABHD12 KLF11 DMTF1 GGA2 MED30 INSIG1 BCL9L TMEM203 EFCC1 EIF6 ATAD3C SEC61G STARD7 ZNF783 ZNF770 GRAP TESK1 NUDT2 SLC25A26 SH2B1 ZNF256 ARVCF PRMT9 ADRB1 MTSS1 NT5C SFRP5 CEP295 RNF7 SRSF9 RASA4 LANCL1 ERCC3 RPL34 BAP1 PIGG GPAA1 ANKRD39 TAF4B IRS2 SIN3B SLC27A4 PRKRA SPG7 ZNF789 CHCHD2 KHSRP ERN1 ATM CEBPZ CD6 ZBTB46 PEX26 ZNF700 PCBP4 RPA3 TGIF1 UBA2 TMEM243 TUBGCP2 LAS1L YPEL2 GCNT4 SKI FRMPD3 PFDN4 SPHK2 BRF1 KIAA1191 PAFAH2 EXD2 EIF3F ABT1 THOP1 CIAPIN1 AMY2A PLCG1 ZNF219 HLCS EXOSC7 JMJD7 ZNF34 APBB1 PANK3 AFDN YDJC CIAO1 GASK1B DUS3L CD79B GPR132 PRDM4 TXLNG HSPA13 METTL16 PDE4A LRIG1 MSH5 POFUT2 CLEC17A MRPS25 SKIC8 E4F1 ANKRD23 ZNF469 USP37 FAU LAX1 ASPSCR1 MIB2 FAHD2B DPM1 PDCD1 RPL37 RAE1 TMEM181 XPA RPL23A RBM38 CD40 ZNF395 ZNF805 PRR12 RASSF7 HSD17B8 RAB11FIP3 NR4A2 ZNF708 HPS6 ERCC1 KANSL2 SNX30 RBM4 ZDHHC8 SLBP EXOG SKA1 MRPS7 BCR DEUP1 FAM53B ADCY9 GPRASP2 BTG3 ESRP2 TRMT2A MRPL21 SCRIB KLHL13 LSM3 LARP4 CXCR5 GALNT12 MRPL57 MRPS10 GRK5 TRIAP1 RNF141 TBCD MRPL12 EXOSC6 TYW5 STUB1 RPS23 GPN1 RPS3A CRY1 PORCN RBM19 CAMSAP1 AMIGO1 RPL5 PITRM1 CDK2 TMEM147 WDR12 PIN1 TPRN ANKH RCC1L EBNA1BP2 ADAMTS10 MRPL37 SLC4A7 CDCA7L TUBGCP6 TTC19 PUS1 AEBP2 USP36 JRK ETS1 BEX3 GTPBP10 ZNF581 PSKH1 DVL1 MYBBP1A TSPYL2 TMC6 WDR74 CHN2 TPPP RNF187 ZFP30 PHGDH FNIP2 COPS9 ITPR3 ZIK1 AFG3L2 PAX5 ZFYVE27 SEPTIN3 TRIM3 THOC3 PLD4 INTS1 BTG1 NDUFV1 TIMM17A RACK1 FBXW8 EBF1 GPR174 SNRNP48 SAMD1 LY9 RNASEH1 NDUFA10 TSR2 TMEM126A BLMH VIPR1 CWF19L1 POLR1G CAD ETAA1 EPS15L1 MZT2B IPO5 ZNF181 CLIP4 DPH1 DNAJC9 GLI4 HSPBP1 FAM3A SURF4 SCARF2 FKBP2 SEPTIN1 DDX50 MFNG TSPAN3 PI4K2A CTSH CD74 NUP210 SUN1 DCTN3 NAGPA PEX11A SH2D1A ESYT2 HAUS5 ZBTB21 ATG16L1 SYNE4 EMC10 POLL RPL27 ARFRP1 PLXNA1 EMP3 DNMT3A METTL17 SNU13 DCAF13 ZNF675 WDR4 VEGFB PGBD2 CD5 ZNF784 USP10 BDH2 ASB2 SNRNP25 SAT2 AARS2 RRM1 RBM14 PMPCB NDUFS7 ZNF551 DRG2 RPL10A ITK SNRPB TRIM37 SIVA1 HSD17B7 PRKCI MROH1 FDX1 WRAP53 SIPA1L3 MTR CEP72 DNAJC2 DNAJB12 DUSP22 TMEM256 ITM2A BEX1 DCTPP1 CYTH2 S1PR1 UTP25 CIAO2B ANGEL1 MMS19 GAL3ST4 SLC9A6 ARL6IP1 TAMALIN YRDC PYCR2 LRRC14 COPRS ITGB7 AKR7L TMEM25 EIF4EBP1 MIF4GD RPS14 RPS5 ZNF524 ELAC2 TOMM20 TXNDC5 ATP8B2 CD19 POLRMT JAGN1 OPLAH MTERF3 UBFD1 ATP5MC2 DCAF4 POLR1F RALGDS ACSF2 ATP5F1A MYL11 BOP1 IRF2BP1 CTDP1 TLE1 SPPL2B AIP RTEL1 TUT4 RPTOR MAP3K9 AKT1S1 CPSF4 MOB2 DTX3 XPO5 TIMM22 PRSS57 CTNNBIP1 WDFY1 ZNF639 MYEF2 ZBTB10 TUFM ZNF10 RPLP1 ANKS3 MGAT4B TMEM214 CAMTA1 RPL35 RABL6 MRPS24 BNIP1 SRM SLC25A4 FUBP3 NOP9 KLHL36 GTPBP6 RHOF ZXDB IDH3B PHKA2 FAM133B RPS21 PUF60 VOPP1 QSOX2 UTP15 RPL21 RPS15 MICAL3 RPS28 ZBTB43 MRPS2 DGKQ RPL38 FCMR KLF16 KIF27 AFF3 EIF3E TIMM44 POLE FGFBP2 NUFIP1 KLHL22 TRPV2 TM2D3 CNNM3 SNRPD2 ECSIT CENPB RPS6 LRRC40 ZNF17 MEX3C SUMF2 POLR2M WDR43 ING5 ACADSB AARSD1 PLK2 RUSC1 REPIN1 SNX16 OTULINL BRD3 ARHGAP8 ACSF3 NME2 ZNF682 CD69 LRRC58 ST6GALNAC3 PTP4A1 INPPL1 PITPNM1 ALYREF ZNF512B NEK8 NSMF FBXO32 SIRAL2 RPL7A HSPA12B ANKZF1 ADO CLNS1A RGMB MTFP1 PACS2 DOHH PER3 VWA8 PPIH TSPYL4 PLXNA3 WDR18 CHTF18 FOXP4 SLC25A5 ARHGEF7 CCDC6 PREP SNX17 CARMIL2 FYN CDC25B SLIRP GSTM2 AEN NANP ACVR1C HNRNPH1 ABHD14B DHX30 GFER ARMCX4 ZNF16 USP11 BRIX1 TTC7A EEF1G CCDC50 ACSS1 GLS2 BMPR1B FBXO31 RWDD2A DEPDC7 SNX8 AHNAK EIF2AK3 NUP133 NKD2 PCMTD2 GCN1 HACD2 CTC1 DSN1 NDUFA6 SUCLG2 LAMTOR4 FANCC PEX2 SURF2 RRN3 SLC46A3 ST3GAL5 ZNHIT3 KCNH3 ZNF619 TCFL5 TONSL TP53I13 BRD9 SLC19A2 RPL29 FXN KIFC1 MED11 ERGIC3 CHAF1A EXOSC5 RBM15 RRP1 LSM11 GTF3C4 GINM1 TREX2 SRRD KIF7 GSTP1 TRIB2 TSNARE1 POLR1H PRMT7 MAN1A2 SLC2A4RG SNAPIN ATG14 TSC2 PMPCA BTBD6 TRAF4 TC2N EMD ZNF665 HSD17B10 TAF5L MZB1 HACL2 DNMT3L CCZ1 RAD18 CRY2 BICDL1 APBA2 MSI2 ARHGAP12 FCF1 ZFP41 TRAF5 TMEM259 ACTR5 ZBTB1 ZBTB14 RFTN1 TNPO2 REV1 PINX1 CHKA CLUH SEC13 PCED1B NSA2 METTL23 MRPL11 MAP3K10 TBC1D10C MFSD6 GPS1 DDX47 TIMM50 TXNL4A LMNA TERF2 PDCD4 ABCG1 BCAT1 CRTAP KIAA1328 ZSWIM7 SCPEP1 BLTP3A EIF3M LANCL2 ZNF598 TANGO6 CPSF6 UBALD1 HMGA1 MDN1 NELFB TMEM258 RHOT2 CDIP1 ELP6 ZNF548 MTERF2 BRPF3 HPRT1 TCF3 DUSP4 ZNF26 BMS1 WDR5 ZNF23 IVD LLGL2 NR1D2 EML3 ZNF296 SLC35D4 ERAL1 ZNF511 ITFG2 ITPA CRIP1 TCOF1 RSAD1 MPV17L2 ZNF275 ADCK5 TMC8 MTERF4 IMP3 ELAVL1 NUP160 B4GALT7 TAF6L DDX55 APIP OSBPL7 VPS26B RIPOR1 MINK1 ATP10A TOP3B CLSTN1 JUND BTAF1 MAN1C1 ZNF32 HSBP1L1 DEXI THG1L FRG1 TAPT1 SIK1 SH3GLB2 PIAS2 HPS4 PLCL1 CD1B ALDH5A1 TYSND1 PRPS1 INF2 ZFYVE21 NT5DC3 AKT3 MCRS1 PRR5 MRPS12 RNMT PGGT1B UTP4 SYTL1 TARBP2 APTX GAA ZNF667 EPM2AIP1 KLHDC1 SNAPC2 MRPS9 AAR2 KIFC2 NOXA1 ZNF831 AHR AEBP1 MFHAS1 ZNF326 ANKRD52 TMEM160 LRRC56 ZNF346 RASGRF2 RPS29 NGDN SLC38A1 KCTD7 ANAPC2 LRRC10B GFUS CD247 CENPM HCST DDX18 NDUFS3 CEP43 NOC4L APBA3 SPOCK2 EEFSEC SFSWAP OTULIN EIF3B EME2 ANO9 IMP4 RAD1 PTBP1 DUSP2 FUCA2 CD8B ELL3 NME3 NDUFAF5 QTGAL PTX4 CUL4A MIEF2 TRUB2 RPL7 ASXL1 RABGGTB CTSF NOP14 KAT6B SNX25 EXOSC2 SLC25A17 MOCS2 SLC25A13 PATZ1 KIAA1958 MADD NUMBL HAUS7 TMEM11 SIGMAR1 RPL30 CCN1 IFT122 RPS6KB2 GAN RPGR STXBP6 RPL9 TELO2 SLC67A2 HYI PRKX LRRC47 SGK1 RRP1B PTCH1 ARL10 GDF7 COQ8A WDR90 ZBTB20 SLC25A1 TNFRSF25 FBXO21 PHB2 CMSS1 ZNF154 ARL6IP4 PATE3 CCDC107 CD3E PJA1 SREBF2 RPS18 FBXO34 KIZ HDAC10 MARCKSL1 SMYD2 PPP1R16B KDSR NPAT POLG SLC22A5 LDB1 ZAP70 URGCP BAX CEP192 SREK1IP1 NOP58 SMIM19 RPL22L1 SNX29 INO80C PRNP GOT1 FOSB RNF122 RNF26 AP3M2 ILKAP CIP2A ACADS PVRIG TRIM28 ZNF337
